Paper: PMC4677315
Gene lists read by software from the paper's tables and supplementary files (Rummagene). Names were converted to human gene symbols, whatever the organism studied; row order is not kept.

Column: srep17686-s5.xls-IPA_transcription_factor_up-Upstream_Regulator
Caption: Supplementary Table S4
Genes (15): CEBPA, CREB1, CTNNB1, EGR1, HIF1A, MTPN, NOTCH1, SMAD1, SMAD2, SMAD3, SMAD4, SMAD7, SP1, STAT4, TP53

Column: srep17686-s6.xls-IPA_transcription_factor_down-Upstream_Regulator
Caption: Supplementary Table S5
Genes (30): ATF2, EP300, ESRRA, FOXO3, GATA4, GATA6, KLF15, MEF2A, MEF2C, MYOCD, MYOD1, NKX2-5, NR4A3, NRIP1, PPARA, PPARD, PPARG, PPARGC1A, PPARGC1B, RORA, RXRA, SIN3A, SP1, SRF, SRSF2, STAT4, TBX5, TFAM, THRB, TP53
